Paper: PMC5543158
Source: Rummagene, which extracts columns of genes from supplementary tables. Genes are given as human symbols even where the study used another organism, and not in the table's order.

Column: 41598_2017_Article_7425.nxml--Lab_ID
Caption: and K. sima (n = 4) from the mid-Atlantic United States (North Carolina, Table **3**)  Stranded individuals of K. breviceps and K. sima examined in this study and associated metadata for each sample (n.a. = data not available)K1K2K3K4K5K6K7K8K9K10K11K12K13
Genes (7): KRT1, KRT10, KRT3, KRT4, KRT5, KRT7, KRT9
